Paper: PMC10120187
Gene lists read by software from the paper's tables and supplementary files (Rummagene). Names were converted to human gene symbols, whatever the organism studied; row order is not kept.

Column: 12876_2023_2757_MOESM1_ESM.xlsx-Sheet1-M7G_related_genes_used_in_this_study
Caption: genes were selected. In this study m7G-related genes included are shown in Supplementary Table S**1**  Additional file 1: Table S1. M7G related genes used in this study
Genes (29): AGO2, CYFIP1, DCP2, DCPS, EIF3D, EIF4A1, EIF4E, EIF4E1B, EIF4E2, EIF4E3, EIF4G3, GEMIN5, IFIT5, LARP1, LSM1, METTL1, NCBP1, NCBP2, NCBP2L, NCBP3, NSUN2, NUDT10, NUDT11, NUDT16, NUDT3, NUDT4, NUDT4B, SNUPN, WDR4

Column: 12876_2023_2757_MOESM2_ESM.xlsx-Table_S2-The_differentially_expressed_m7G-related_genes_between_HCC_and_normal_samples
Caption: (R package) to identify m7G-related genes (m7GG) differentially expressed between cancer and normal tissues [**2**]  Additional file 2: Table S2. The differentially expressed m7G-related genes between HCC and normal samples
Genes (20): AGO2, CYFIP1, EIF3D, EIF4A1, EIF4E, EIF4E2, EIF4E3, EIF4G3, GEMIN5, LARP1, LSM1, NCBP1, NCBP2, NCBP3, NUDT10, NUDT11, NUDT16, NUDT3, NUDT4, SNUPN
